Paper: PMC3353302
Source: Rummagene, which extracts columns of genes from supplementary tables. Genes are given as human symbols even where the study used another organism, and not in the table's order.

Column: TSWJ2012-347597.nxml--Human_homolog
Caption: alone. Enhancers or suppressors that were specific to the GMR-R phenotype are presented in **Table 2**  EP Line (second chromosome) Genetic Screen: Suppressors (S) and Enhancers (E) of the GMR-R phenotypeCOPB2SATB1TGFβ1I1GNB2L1RANBP9CDC14ALDB2KPNB1EIF4G2TBC1D3CACAA2YWHAZAP2A2MEPCEAC108065WDR67PFN4CDC42BPAKPNAARHGF12SHROOM3TARDBP
Genes (18): ACAA2, AP2A2, CDC14A, CDC42BPA, COPB2, EIF4G2, KPNB1, LDB2, MEPCE, PFN4, RACK1, RANBP9, SATB1, SHROOM3, TARDBP, TBC1D31, TBC1D3C, YWHAZ
